Paper: PMC4446296
Gene lists read by software from the paper's tables and supplementary files (Rummagene). Names were converted to human gene symbols, whatever the organism studied; row order is not kept.

Column: pone.0125021.s002.xlsx-TableS2-Genetic_changes_1
Caption: cell lines were purchased from the American Type Culture Collection (ATCC) (Manassas, VA, U.S.A.) (**S2 Table**)  Overview of the cell lines in the Oncolines cell panel and presence of twenty-three commonly occurring cancer genes(XLSX)  Click here for additional data file
Genes (15): ABL1 AKT2 APC BRAF CCND1 CDH1 CDK4 CDKN2A CTNNB1 FBXW7 FGFR3 KRAS MYC NRAS PTEN

Column: pone.0125021.s002.xlsx-TableS2-Unnamed_3
Genes (16): BRCA2 CDKN2A CDKN2C EGFR ERBB2 FBXW7 FLCN KDM6A KRAS MSH2 NF1 PIK3CA PIK3R1 RB1 SMAD4 TP53

Column: pone.0125021.s002.xlsx-TableS2-Unnamed_4
Genes (16): AMER1 CTNNB1 EGFR FBXW7 GNAS HRAS KRAS MAP2K4 MYC NF2 NOTCH1 PIK3CA PTEN SETD2 SMAD4 TP53

Column: pone.0125021.s002.xlsx-TableS2-Unnamed_5
Genes (15): FLT3 KRAS MSH2 MYC MYCN NRAS PDGFRA PIK3CA PIK3R1 PTEN RB1 SMAD4 SMARCA4 TP53 VHL

Column: pone.0125021.s002.xlsx-TableS2-Unnamed_6
Genes (11): KRAS MLH1 MSH6 PIK3CA PIK3R1 RB1 SMAD4 SMARCA4 STK11 TP53 VHL

Column: pone.0125021.s002.xlsx-TableS2-Unnamed_7
Genes (5): MLH1 PIK3CA PTEN STK11 TP53
